Gene lists read by software from the paper's tables and supplementary files (Rummagene). Names were converted to human gene symbols, whatever the organism studied; row order is not kept.

Genes (1112): AATF ABRA ADGRG3 AEBP1 AEBP2 AFF4 AGER AGT AHR AIRE AKT1 ALK ALX1 ALX4 ANKRD30A ANXA3 AR ARHGEF2 ARHGEF5 ARID3A ARID3B ARID4A ARID5B ARNT ARNT2 ARRB1 ARRB2 ASCL1 ASCL2 ASCL3 ATF1 ATF2 ATF3 ATF4 ATF5 ATF6B ATF7 ATOH1 ATOH8 BACH1 BACH2 BARHL1 BARHL2 BARX1 BARX2 BATF BATF2 BCL10 BCL11A BCL11B BCL6 BCL6B BEX1 BHLHA15 BHLHE40 BLZF1 BMAL1 BMAL2 BMP7 BMPR1A BRMS1 BTBD8 BTG2 BTK BTRC CAMTA1 CAMTA2 CAPN3 CARD14 CBFA2T2 CBFA2T3 CBFB CBL CC2D1B CDX1 CDX2 CDX4 CEBPA CEBPB CEBPD CEBPE CEBPG CFLAR CGGBP1 CHCHD3 CHP1 CHUK CIB1 CITED1 CLOCK CLU CMKLR1 CNBP CNOT7 CNOT8 COMMD1 COMMD6 CREB1 CREB3 CREB3L1 CREB3L2 CREB3L3 CREB3L4 CREB5 CREBBP CREBL2 CREBRF CREM CRHR2 CRTC1 CRTC2 CRTC3 CRX CSRNP1 CSRNP2 CSRNP3 CTBP1 CTCF CTCFL CTH CTNNB1 CUX1 CUX2 CYP1B1 CYTL1 DAB2IP DACH1 DAP DDIT3 DDN DDRGK1 DEAF1 DLX2 DLX3 DLX4 DLX5 DLX6 DMBX1 DMRT1 DMRT2 DMRT3 DMRTA1 DMRTB1 DMRTC1B DMRTC2 DNAJA3 DRAP1 DVL2 E2F2 E2F3 E2F4 E2F6 E2F7 E2F8 E4F1 EAF2 EBF1 EBF2 EBF4 EDA EDA2R EDF1 EGLN1 EGR1 EGR2 EGR3 EGR4 EHF EIF2AK2 ELF1 ELF2 ELF3 ELF4 ELF5 ELK1 ELK3 ELK4 EN1 ENO1 EOMES EP300 EPAS1 EPHA5 ERBIN ERC1 ERF ERG ESR1 ESRRA ESRRB ESRRG ESX1 ETS1 ETS2 ETV1 ETV2 ETV3 ETV4 ETV5 ETV6 ETV7 EVX1 EZH2 FBXW7 FER FERD3L FEV FIGLA FLI1 FOS FOSB FOSL1 FOSL2 FOXA1 FOXA2 FOXA3 FOXB1 FOXD3 FOXD4 FOXD4L1 FOXD4L3 FOXD4L4 FOXD4L6 FOXE1 FOXH1 FOXI1 FOXJ1 FOXL1 FOXN2 FOXN3 FOXN4 FOXO3 FOXO4 FOXP1 FOXP2 FOXP3 FOXP4 FOXR1 FOXR2 FOXS1 FUBP1 FZD2 FZD4 FZD6 GABPA GABPB1 GAS7 GATA1 GATA3 GATA4 GATAD1 GATAD2A GATAD2B GCM1 GFI1 GLI2 GLI3 GLI4 GLIS1 GLIS2 GLIS3 GLMP GMEB1 GPBP1 GPBP1L1 GPER1 GREM1 GRHL1 GRHL2 GRHL3 GSX1 GTF2A2 GTF2H2 GTF2H3 GTF2H4 GTF2IRD1 GZF1 HAND1 HAND2 HAVCR2 HCFC1 HCK HDAC1 HDAC2 HDAC3 HDAC4 HDAC5 HES6 HEY1 HEY2 HEYL HHEX HIF1A HIF3A HINFP HIPK2 HIRA HIVEP3 HLF HMG20A HMGA1 HMGA2 HMGB1 HMGB2 HMGN3 HMOX1 HNF1A HNF1B HNF4A HNF4G HNRNPAB HNRNPK HOMEZ HOXA10 HOXA2 HOXA3 HOXA4 HOXA5 HOXA6 HOXA7 HOXB2 HOXB3 HOXB4 HOXB5 HOXB6 HOXB7 HOXB8 HOXC13 HOXC4 HOXC5 HOXC6 HOXC8 HOXD10 HOXD13 HOXD3 HOXD4 HOXD8 HOXD9 HR HSF2 HSF4 HSFY1 HSPA1A ICAM1 ID1 ID2 ID3 IFI16 IGF1R IKBKB IKZF1 IKZF2 IKZF4 IRF1 IRF2 IRF4 IRF5 IRF6 IRF7 IRF8 IRF9 ISL1 ISX ITGB2 JAK2 JDP2 JUN JUNB JUP KAT7 KCNIP3 KDM1A KDM3A KDM5A KDM5B KEAP1 KIT KLF1 KLF10 KLF11 KLF12 KLF13 KLF15 KLF2 KLF3 KLF4 KLF6 KLF7 KLF9 KRAS L3MBTL1 L3MBTL4 LBX1 LCOR LEF1 LGALS9 LHX1 LHX6 LMO2 LMO4 LMX1B LRP5 LRP6 LTF LYL1 LZTR1 LZTS1 MAFB MAFF MAFG MAFK MAX MBTPS2 MECOM MECP2 MED1 MEF2A MEF2B MEF2C MEF2D MEIS1 MEIS2 MEIS3 MEN1 MEOX1 MEOX2 MESP1 MID2 MITF MIXL1 MKX MLLT10 MLX MLXIP MLXIPL MRTFA MRTFB MSC MSGN1 MSRB2 MSX1 MSX2 MTA1 MTA2 MTA3 MTDH MTF1 MTPN MXD1 MYB MYBL1 MYBL2 MYC MYCL MYD88 MYF5 MYF6 MYNN MYOCD MYOD1 MYOG MYPOP MYRF MYT1L MZF1 NACC2 NANOG NCOA3 NCOR1 NDN NDP NEUROD1 NEUROD2 NEUROD6 NEUROG1 NEUROG2 NFAM1 NFATC1 NFATC3 NFE2 NFE2L1 NFE2L2 NFIA NFIC NFIL3 NFIX NFKB1 NFKB2 NFKBIA NFKBIB NFKBID NFKBIL1 NFX1 NFYB NFYC NHLH1 NHLH2 NKX2-1 NKX2-2 NKX2-5 NKX2-6 NKX2-8 NKX3-1 NKX3-2 NKX6-1 NKX6-2 NLRC4 NLRP12 NLRP3 NOBOX NOD1 NOD2 NODAL NPAS1 NPAS2 NPAS3 NPM1 NR0B1 NR0B2 NR1D1 NR1D2 NR1H3 NR1H4 NR1I2 NR1I3 NR2C1 NR2C2 NR2E1 NR2F2 NR3C1 NR3C2 NR4A1 NR4A2 NR4A3 NR5A1 NR5A2 NR6A1 NRF1 NRL NTRK1 NUCKS1 ONECUT1 OPRD1 OSR2 OTX1 OTX2 OVOL1 OVOL2 PA2G4 PARK7 PATZ1 PAX3 PAX4 PAX5 PAX6 PAX7 PAX8 PAX9 PAXBP1 PBX1 PBX2 PBX3 PBX4 PCGF2 PCGF6 PDX1 PEG3 PELI1 PEX14 PGBD1 PHB1 PHB2 PHF1 PHF5A PHOX2A PHTF1 PIAS2 PIAS4 PITX1 PITX2 PITX3 PKNOX1 PLA2G1B PLAG1 PLAGL1 PLAGL2 PLSCR1 POU1F1 POU2F1 POU2F2 POU2F3 POU3F1 POU3F4 POU4F1 POU4F2 POU4F3 POU5F1 POU5F1B POU5F2 POU6F2 PPARA PPARD PPARG PPARGC1A PRDM1 PRDM5 PRDX3 PRKCB PRKCH PRKCI PRKCQ PRKCZ PRKD1 PRKD2 PRKN PRMT2 PRNP PROX1 PSMA6 PSMD10 PTCH1 PTF1A PTGER3 PTGIS PTH PTHLH PTTG1 PURA PURB PYCARD PYDC1 RAB7B RAD21 RAI1 RARA RARB RARG RB1 RBCK1 RBPJ RBPJL RCAN1 RCOR1 REL RELA RELB REST REXO4 RFX1 RFX2 RFX3 RFX4 RFX5 RFX6 RFXANK RFXAP RGCC RHEBL1 RHOXF1 RIGI RLIM RNF2 RNF25 RNF31 RNF4 RNF41 RORA RORB RORC RPS27A RPS3 RPS6KA4 RUNX1 RUNX2 RUNX3 RWDD3 RXRA RXRB RXRG S100A12 S100A8 S100A9 SALL1 SALL2 SALL4 SATB1 SCAND1 SCMH1 SCML1 SCRT1 SCX SETD6 SFRP4 SHH SHOX SIGIRR SIK1 SIM1 SIM2 SIN3A SIVA1 SIX1 SIX2 SIX3 SIX4 SIX6 SKIL SLC26A3 SLC30A9 SMAD1 SMAD2 SMAD3 SMAD4 SMAD5 SMAD6 SMAD7 SMAD9 SMARCB1 SMO SNAI1 SNAI2 SNAI3 SNAPC2 SNAPC4 SNAPC5 SOHLH1 SOHLH2 SOX10 SOX11 SOX12 SOX13 SOX14 SOX15 SOX17 SOX2 SOX21 SOX30 SOX4 SOX5 SOX6 SOX7 SOX8 SOX9 SP1 SP100 SP3 SP4 SPDEF SPEN SPHK1 SPI1 SPIC SPOP SPZ1 SREBF1 SREBF2 SRY ST18 STAG1 STAG2 STAT1 STAT2 STAT3 STAT4 STAT5B STAT6 SUB1 SUFU SUPT4H1 TADA2A TADA2B TADA3 TAF10 TAF12 TAF13 TAF1B TAF2 TAF3 TAF4B TAF5 TAF5L TAF6 TAF6L TAF7 TAL1 TAL2 TARDBP TAX1BP1 TBP TBPL2 TBR1 TBX10 TBX15 TBX18 TBX19 TBX20 TBX22 TBX3 TBX5 TBX6 TCEAL1 TCF12 TCF15 TCF19 TCF20 TCF21 TCF25 TCF3 TCF4 TCF7 TCF7L1 TCF7L2 TEAD1 TEAD2 TEAD3 TEAD4 TEF TERF2IP TFAM TFAP2A TFAP2B TFAP2C TFAP2D TFAP2E TFAP4 TFCP2 TFCP2L1 TFDP1 TFDP2 TFE3 TFEB TFEC TGFB1 TGIF1 TGIF2 THRA THRB TICAM1 TIRAP TLX1 TNFAIP3 TNFRSF11A TNFRSF4 TNFSF11 TNFSF18 TNFSF4 TP53 TP53BP1 TP63 TP73 TRAF1 TRAF2 TRAF3 TRAF5 TRAF6 TRERF1 TRIB1 TRIM13 TRIM14 TRIM15 TRIM21 TRIM22 TRIM25 TRIM26 TRIM27 TRIM29 TRIM31 TRIM32 TRIM37 TRIM38 TRIM40 TRIM5 TRIM52 TRIM62 TRIM8 TRPS1 TSC22D2 TSC22D3 TSC22D4 TULP4 TUT4 TWIST2 UBB UBN1 UFL1 UHRF1 USF2 VAV1 VAX2 VDR VSX1 WFS1 WT1 XBP1 XCL1 YBX1 YBX3 YEATS4 YY1 ZBTB11 ZBTB14 ZBTB16 ZBTB17 ZBTB18 ZBTB20 ZBTB25 ZBTB35 ZBTB38 ZBTB4 ZBTB7A ZBTB7B ZC3H12A ZC3H8 ZEB1 ZFAT ZFHX3 ZFP14 ZFP28 ZFP3 ZFP30 ZFP36L1 ZFP36L2 ZFP37 ZFP42 ZFP69B ZFP82 ZFPM1 ZFPM2 ZGLP1 ZGPAT ZHX1 ZHX2 ZHX3 ZIC1 ZIC3 ZIK1 ZIM2 ZIM3 ZKSCAN1 ZKSCAN2 ZKSCAN3 ZKSCAN4 ZKSCAN5 ZKSCAN7 ZKSCAN8 ZMYM5 ZNF112 ZNF12 ZNF121 ZNF132 ZNF133 ZNF134 ZNF135 ZNF138 ZNF140 ZNF146 ZNF148 ZNF154 ZNF155 ZNF157 ZNF165 ZNF174 ZNF175 ZNF18 ZNF182 ZNF189 ZNF19 ZNF197 ZNF2 ZNF202 ZNF205 ZNF211 ZNF213 ZNF215 ZNF217 ZNF224 ZNF227 ZNF23 ZNF232 ZNF239 ZNF24 ZNF250 ZNF254 ZNF256 ZNF26 ZNF260 ZNF263 ZNF267 ZNF268 ZNF274 ZNF280A ZNF280B ZNF280C ZNF280D ZNF281 ZNF286A ZNF292 ZNF3 ZNF30 ZNF300 ZNF302 ZNF304 ZNF311 ZNF317 ZNF320 ZNF322 ZNF334 ZNF33A ZNF345 ZNF35 ZNF350 ZNF354A ZNF354B ZNF354C ZNF367 ZNF37A ZNF382 ZNF383 ZNF396 ZNF397 ZNF41 ZNF415 ZNF418 ZNF420 ZNF43 ZNF431 ZNF432 ZNF436 ZNF438 ZNF444 ZNF445 ZNF446 ZNF45 ZNF451 ZNF454 ZNF461 ZNF480 ZNF483 ZNF484 ZNF490 ZNF493 ZNF496 ZNF500 ZNF501 ZNF514 ZNF516 ZNF528 ZNF540 ZNF546 ZNF548 ZNF549 ZNF552 ZNF571 ZNF573 ZNF577 ZNF583 ZNF584 ZNF585B ZNF586 ZNF606 ZNF607 ZNF621 ZNF623 ZNF629 ZNF639 ZNF641 ZNF649 ZNF655 ZNF660 ZNF668 ZNF677 ZNF691 ZNF699 ZNF7 ZNF71 ZNF726 ZNF75D ZNF761 ZNF773 ZNF780A ZNF792 ZNF8 ZNF808 ZNF81 ZNF816 ZNF821 ZNF829 ZNF83 ZNF837 ZNF85 ZNF880 ZNF90 ZNF92 ZRANB2 ZSCAN1 ZSCAN12 ZSCAN16 ZSCAN18 ZSCAN2 ZSCAN20 ZSCAN21 ZSCAN22 ZSCAN26 ZSCAN29 ZSCAN30 ZSCAN32 ZSCAN4 ZSCAN5A ZSCAN5B ZSCAN9 ZXDA ZXDC
Column: mmc2.xlsx-Sheet1-Supplemental_table_1_List_of_proteins_in_transcription_factor_and_regulator_protein_Array

Paper: PMC12423691
